Paper: PMC2706892
Source: Rummagene, which extracts columns of genes from supplementary tables. Genes are given as human symbols even where the study used another organism, and not in the table's order.

Column: 1471-2164-10-261.nxml--Gene_symbol
Caption: and non-deprived lymphocytes were first analysed by Gene Ontology (GO) Categories (see Additional File **3**)  Selected Gene Ontology GO categories significantly affected by genes deregulated following IL-2 deprivationIL12RB1, IL7RMYH9ASAH1CLK4FOXO3, BCL6
Genes (42): ALKBH5, ASAH1, BCL2, BHLHE40, CD99, CISH, CREM, CXCL8, DUSP1, DUSP6, FOSL2, HAPLN3, HBEGF, IER2, IL12RB2, IL13, IL17RB, LIF, LRRC8D, LTB, MB21D2, ME2, MIA3, NFKBIZ, OSM, PGM1, PIM1, PLAUR, POC1B, RAB11FIP1, RBPMS, RPS24, RRAS2, RSRP1, SLC25A46, SNRPA1, SOCS2, SQSTM1, TRAPPC10, VOPP1, YES1, YY1AP1
